Gene lists read by software from the paper's tables and supplementary files (Rummagene). Names were converted to human gene symbols, whatever the organism studied; row order is not kept.

Genes (87): MMP25, NFKB1, IFNG, CASP3, MAPK1, EREG, ESR1, MET, HBEGF, PTK2, VEGFA, TGFB3, JUNB, ITGA2B, NCOA6, PDGFA, SERPINE1, JUN, MMP2, HGF, VCL, MYC, MMP1, HSPD1, CREBBP, STAT6, IL6, CXCL8, EGF, CASP1, TFF1, PLG, IL1A, TNFRSF1A, CEBPD, TGFB2, PTGS2, E2F1, BCL2, TP53, CDH1, MIF, BTG2, ITGB2, ITGB3, VTN, HIF1A, IL18, PPARA, SRC, IL10, CD44, CLU, NF1, NGF, EGFR, TFAP2A, MMP9, PDGFRB, F2, BAX, SMARCA4, CDKN2A, FGF2, TGFA, CCN2, CTNNB1, RBPJ, TNF, TGFB1, PDGFRA, ERBB2, HTT, PLAU, SP1, IL1B, FLT1, IFNB1, PDGFB, SPP1, COL3A1, FAS, ICAM1, MMP3, CDKN1A, RELA, FN1
Column: pone.0174559.s002.xlsx-Hoja1-Gene; pone.0174559.s001.xlsx-Hoja1-Gene
Caption: The analysis of gene expression changes in peripheral blood, relative to baseline (**S2 Table**)  The mean expression values of the genes analyzed in the blood samples.(XLSX)  Click here for additional data file

Paper: PMC5373565
